Source: Rummagene, which extracts columns of genes from supplementary tables. Genes are given as human symbols even where the study used another organism, and not in the table's order.

Genes (21): BRAF, BRCA2, CDK6, CDKN2A, CDKN2C, CTNNB1, EP300, FLCN, FZD10, GRM1, IDH1, KRAS, LIFR, MAP2K4, NF1, PTEN, RAD21, SMAD4, SMAP2, TERT, TP53
Column: mmc1.pdf-3-Unnamed_0; mmc2.pdf-13-Unnamed_0

Paper: PMC12433480
